Paper: PMC6544546 (part 1 of 3)
Source: Rummagene, which extracts columns of genes from supplementary tables. Genes are given as human symbols even where the study used another organism, and not in the table's order.

Column: EMS81327-supplement-Supplementary_Table_3.xlsx-OPC-gene
Caption: smooth muscle cells (VSM), pericytes, endothelial cells, and immune cells (Fig.1a, Extended Fig.1g and **Supplementary Table3**)
Genes (229): GRIA2, MARCKS, CHL1, PARD3, PHLDA1, SLC24A3, CADM1, SETD5, SORCS1, NFIA, FAM110B, NLGN1, CTNNA2, TMEM178B, PCDH7, COL9A2, UNC80, RORA, TNR, PDZD2, MYT1, KHDRBS3, PID1, ABHD2, CASK, ZBTB20, XKR4, TMEM132D, NOVA1, SNX22, CRB1, NKAIN3, CSMD1, LSAMP, SPATA6, OPHN1, ADARB2, SULF2, RAMP1, XYLT1, NTM, KCNMA1, NPAS3, SOX5, KCND2, OPCML, ASTN1, ATP2B4, DSCAML1, NFIB, SEMA5A, ZEB1, HTRA1, TNK2, BCAN, NRCAM, PLPP4, SEMA3E, LRRK2, CTTNBP2, LRRC7, TMEM132B, PLPPR1, PTPRE, MDGA2, DAB1, PTPRJ, SNTG1, GPC6, NLGN4X, WWP2, STK32A, SOX6, SMOC1, SHC3, PTN, VCAN, LRP1, BAALC, PTPRZ1, FCHSD2, PLPP3, GRM7, SAMD4A, FIGN, NOL4, PRKCA, TRIM9, EPN2, GRID2, ARPP21, SHISA9, FGF14, AGAP1, ZNF462, SCN1A, CST3, TTC28, GRIK2, PDE7B, GPM6A, SLC1A2, DISC1, SCRG1, SOX2, KCNIP1, MEGF11, PHACTR3, ESRRG, ATRNL1, KCNAB1, UPF3A, LRRN1, CSPG5, CSMD2, POU6F2, RIN2, DNER, NAV1, GRIA4, ALK, TANC2, CTNND2, DPP6, KAZN, SEZ6L, C1orf21, PDE8B, DSCAM, LRRC4C, ZCCHC24, TMEM108, COL9A1, SPRED1, CHD9, ZFPM2, PALLD, GALNT13, SLC35F1, KLF12, PDGFRA, SERPINE2, ADGRL3, MAP2, KIF26B, PDZRN4, SCN3A, CNTNAP5, PREX2, HIF3A, BRINP3, DGKG, HIP1, MAML2, ZDHHC14, GRIK4, NALF1, NTNG1, SORCS3, SCD5, LRRTM4, ADGRG1, PRRX1, CHD7, ASAP1, OLIG1, TMEM132C, ERBB4, BCAS1, KIF13A, GRM5, FGF12, ZSWIM6, DIAPH2, CSMD3, HIP1R, NRXN1, KCNIP4, OLIG2, KANK1, PTPRG, LHFPL3, TOX, CD82, CHST11, CDH13, LPP, ITPR2, CACNA1A, LUZP2, LDLRAD3, FYN, NXPH1, DBI, RNF150, TIAM1, TAOK3, APOD, GPR37L1, CNTN1, CA10, PCDH15, NAV2, NLGN4Y, PHYHIPL, TRIO, CDH10, SGCD, SH3D19, CCDC50, GRIK1, ARHGAP31, DCC, NTRK3, KAT2B, IGSF21, ASTN2, RAB31, MPPED2, LRP1B, COL11A1, HS6ST3, MMP16, PEAK1, REV3L, SLC35F3, USP24, UST, CSGALNACT1

Column: EMS81327-supplement-Supplementary_Table_3.xlsx-COPs-gene
Caption: smooth muscle cells (VSM), pericytes, endothelial cells, and immune cells (Fig.1a, Extended Fig.1g and **Supplementary Table3**)
Genes (95): DPP6, FGF14, OLIG2, USP24, CSMD3, OLIG1, PTPRZ1, SEMA3E, SLC24A3, ZDHHC14, CSMD1, KIF13A, SORCS3, ALK, UST, ANO4, PLPPR1, MEGF11, NLGN1, NLGN4X, KCND2, PLPP4, ASTN2, CHST11, MMP16, BCAN, APOD, NOVA1, CSMD2, PID1, ADGRL3, VCAN, RAB31, DCC, NAV1, ZFPM2, SOX6, CA10, NTNG1, NXPH1, ADARB2, SMOC1, TNR, ATRNL1, CHL1, DAB1, CHRM5, COL11A1, MPPED2, BRINP3, PDZD2, PALM2AKAP2, MDGA2, ZNF462, TMEM132C, AGAP1, NRXN1, KAT2B, PHACTR3, KIF26B, SLC35F1, GRIK1, ABHD2, GALNT13, PDGFRA, KCNIP1, TRIM9, DSCAM, LHFPL3, LRRC4C, TNK2, NKAIN3, LUZP2, GRM7, FGF12, SCN1A, PCDH15, GRID2, LRRN1, XKR4, DGKG, KAZN, OPCML, TRIO, SCD5, OPHN1, CSGALNACT1, EPN2, SEMA5A, CHD7, SEZ6L, NRCAM, SNTG1, XYLT1, MAML2

Column: EMS81327-supplement-Supplementary_Table_3.xlsx-Oligo1-gene
Caption: smooth muscle cells (VSM), pericytes, endothelial cells, and immune cells (Fig.1a, Extended Fig.1g and **Supplementary Table3**)
Genes (238): NKAIN2, TCF12, MYO1D, ANLN, FA2H, AK5, USP31, FHIT, TESK2, TMEM165, RAPGEF5, DLC1, SASH1, WDFY2, CEP170, PDE1A, FAM13C, NT5DC1, DPYSL5, SLC25A13, ZDHHC14, RNF220, MGAT5, GSN, MAP4K5, DOCK1, MAP7, IGSF11, FRYL, KNOP1, PIEZO2, TANC1, DOCK5, IQGAP1, TBC1D12, RAB30, FBXL7, C10orf90, ENPP2, LRRC63, ADIPOR2, ASPA, KIF13A, SNX29, COL4A5, SOBP, MYO1E, PAQR8, SEMA6A, TSPAN5, SH3GL3, ZSWIM6, RASGRF1, BCAS1, ZNF565, USP32, AGPAT4, DNM3, RASGRF2, PRUNE2, ZKSCAN1, TTLL11, SAMD12, FAM124A, ITGA2, FRMD4B, DLG1, PLEKHG1, MITF, PCSK6, RASGRP3, NTM, SH3TC2, RAD51B, CARNS1, ELMO1, MOG, PRR5L, DOCK10, MEIS1, DPYD, MAN2A1, PDE1C, FOLH1, SLC13A3, PADI2, ABCA6, RFTN2, FAM171A1, PPP1R12B, MAP3K7, CDH20, DST, PXK, IL1RAPL1, CPEB2, NCOA7, HHATL, AGAP1, TJP1, QKI, TF, TTLL7, ZFYVE16, LIMCH1, PHLPP1, GAB1, PLAAT3, PPP2R2B, ITCH, PLEKHH1, CTTNBP2, ATP8A1, ERBIN, FBXO32, FGFR2, MOB3B, DNAJC6, S100B, CAPN3, FUT8, ST18, CFTR, RERE, ATP10B, SHTN1, TMEM144, USP54, DSCAML1, ZNF536, LRP2, RYBP, SLC24A2, MPC1, RPS6KA5, HAPLN2, DAAM2, CDC14B, PDE8A, RNF144A, SLC22A23, KIF13B, ACTN2, CLDN11, SPOCK3, ZDHHC20, SLC25A29, APBB2, MEGF10, CERCAM, CDK18, KIZ, CORO2B, PLD1, FEZ1, CHN2, CLASP2, STK39, RALGAPA1, GAB2, ERC1, MAGI2, GLDN, FAR1, RNF13, COL16A1, OTUD7A, ZEB2, ABCA8, LGR5, EDIL3, PDE4B, NASP, DLG2, NCKAP5, MOBP, LANCL1, FRMD5, GRID1, SEMA4D, POLR2F, DIP2B, LDB3, ZNF708, UGT8, SLC5A11, KCTD8, SLC39A11, CNDP1, ARHGAP21, PSEN1, CD22, LPGAT1, BAIAP2L2, SPATA6, HS3ST5, WSB1, GNG7, CTNNA3, TTLL5, DTNB, PIP4K2A, TLE4, NSMCE2, SGMS1, S100A1, ALCAM, SLC44A1, BAZ2B, MAP4K4, ARHGAP22, SHROOM4, SLCO3A1, MVB12B, PLCL1, COLGALT2, MARCKSL1, CCNY, GRM3, SELENOP, SEMA5A, ANKIB1, SYNJ2, FMNL2, PEX5L, DICER1, ADAM10, P2RX7, EPB41L2, PKP4, CNTNAP4, AKAP6, STAT2, ST6GALNAC3, ANKRD18A, AGTPBP1, SLAIN1, UNC5C

Column: EMS81327-supplement-Supplementary_Table_3.xlsx-Oligo2-gene
Caption: smooth muscle cells (VSM), pericytes, endothelial cells, and immune cells (Fig.1a, Extended Fig.1g and **Supplementary Table3**)
Genes (138): MYO6, ZNF652, SLC24A2, CNP, CDH19, DOCK10, PXK, CERCAM, KIRREL3, QKI, SLCO1A2, CHN2, ANKIB1, EFHD1, CLDN11, ATG4C, HTRA1, CDK19, CBR1, MAG, NKX6-2, ERMN, JAM3, NCOA7, HIPK2, ARAP2, SPOCK3, BBX, TLE4, SGK1, ABCA8, ATP8A1, DHCR24, MAL, DICER1, DOCK5, PHLDB1, ELMO1, TTYH2, ADIPOR2, ZDHHC20, HSPA2, GPR37, ENOX1, EDIL3, NICOL1, APLP1, APOD, ELF2, ANLN, FRMD5, RALGDS, CCDC88A, HHIP, NDRG1, PLCL1, PLP1, CTNNA3, DNM3, PDK4, VWA1, ZNF536, SLC38A2, ABCA2, MOBP, PHLPP1, MYRF, SCD, TPPP, MAP4K5, HSPA1A, SORT1, ABCA6, CLMN, DIP2C, ARFGEF3, NCAM2, AMER2, PLAAT3, LRP2, SOX8, MARCHF1, FRYL, ST18, AGTPBP1, KCNMB4, TMEM144, CRYAB, GAB1, ARHGAP21, VRK2, PEX5L, PTPRK, USP39, MID1IP1, PCDH9, PIP4K2A, SLC22A23, PDE1C, ALCAM, SPOCK1, NDRG2, GNAI1, SIRT2, IL1RAPL1, SLAIN1, KLHL32, PLEKHB1, RFTN2, CNTN2, TUBB4A, CLIC4, BOK, PTPN13, MAP7, GRM3, PRUNE2, TTLL7, ERBIN, SLC44A1, FAM107B, MAP4K4, LPAR1, BIN1, PAQR8, MAN2A1, PMP22, GPM6B, PREX1, SUN2, SEPTIN4, MBP, LMTK1, CNTNAP4, SHTN1, GPRC5B, NFASC, SELENOP

Column: EMS81327-supplement-Supplementary_Table_3.xlsx-Oligo3-gene
Caption: smooth muscle cells (VSM), pericytes, endothelial cells, and immune cells (Fig.1a, Extended Fig.1g and **Supplementary Table3**)
Genes (153): TUBA1A, PHYHIPL, NFASC, GPR37, FA2H, HS3ST5, KLHL32, PLD1, SOX8, MOBP, CLDN11, TMEFF2, APLP1, DHCR24, MOB3B, SEMA3B, DNAJC6, SLAIN1, TMEM144, CLDND1, LGI3, HHIP, LMTK1, TTYH2, ERBB4, NICOL1, PHLDB1, ANLN, MARCKSL1, PKP4, BIN1, GNAI1, STMN4, POLR2F, MAL, BCAS1, KCNH8, CD9, KCNMB4, DNAJB2, UNC5C, GPM6B, PTN, FAM107B, UGT8, DENND5A, KANK1, CNP, PPP1R14A, CSRP1, NKX6-2, KIAA0930, FGFR2, RNF220, TMEM151A, MAPK8IP1, SLC44A1, MAG, SH3GL3, TMEM123, SLC24A2, PTK2, KIF13B, KCTD8, COBL, SEPTIN7, SEMA4D, SECISBP2L, PCBP4, ENPP2, OLIG1, SUN2, FNBP1, FRMD4B, PCDH9, MYRF, COL4A5, GSN, TTLL7, SRCIN1, ANO4, AMER2, PIP4K2A, ABCA2, MVB12B, FDFT1, CERCAM, TPPP, BACE1, CDK18, ERMN, SGK1, TF, MARCHF1, LANCL1, OPALIN, EDIL3, NKAIN2, APBB1, MBP, PPP1R16B, ATP8A1, WNK1, PLP1, NENF, REEP3, PTMA, SEPTIN4, SLC12A2, ZNF536, ELAPOR2, AGPAT4, DIP2B, MAP4K5, ZDHHC9, VWA1, SPTLC2, TRIM2, IL1RAPL1, ZEB2, GOLGA7, DAAM2, FUT8, PHLPP1, NLGN1, SEMA6A, SIRT2, ST18, HIPK2, LAMP1, HEPACAM, PPP2R2B, CNTN2, ELOVL1, TUBB4A, ZCCHC24, QKI, SIK3, FRMD5, SHTN1, CARNS1, SCD5, BOK, SHROOM4, NEO1, LPAR1, CREB5, SCD, PLEKHH1, ANK3, PREX1, PDE4B, ELAVL3

Column: EMS81327-supplement-Supplementary_Table_3.xlsx-Oligo4-gene
Caption: smooth muscle cells (VSM), pericytes, endothelial cells, and immune cells (Fig.1a, Extended Fig.1g and **Supplementary Table3**)
Genes (158): AK5, ATG4C, CNDP1, DIP2B, LPAR1, VRK2, GRM3, DOCK5, NCKAP5, SCD, PDE8A, ALCAM, KLHL32, TTLL7, TULP4, BIN1, CERCAM, ANLN, FAM107B, EDIL3, TF, USP54, PTBP2, POLR2F, ADIPOR2, ZNF536, LPGAT1, SEPTIN4, C10orf90, APBB2, ERBIN, DAAM2, CD9, MYO6, CDK19, TMEM144, GAB2, AMER2, PRUNE2, KIAA0930, EXOC6B, KCNMB4, FUT8, MYO1D, COL4A5, ST18, MAN2A1, CTNNA3, TRIM2, SLAIN1, PLAAT3, TMEM165, RFTN2, ELMO1, AUTS2, PCDH9, GPM6B, SHTN1, PMP22, SUN2, MVB12B, HIP1, SEMA6A, CLASP2, CLMN, JAM3, ANO4, SGK1, CLDN11, MAP7, FRYL, QKI, PHLDB1, CDH20, MOBP, TCF12, BCAS1, ANK3, PLEKHH1, OPALIN, UNC5C, PXK, LANCL1, SLC22A23, SHROOM4, SLC44A1, MARCHF1, SPOCK3, KCNH8, ZNF638, KIRREL3, ENPP2, SEPTIN7, FRMD5, TTYH2, GAB1, PEX5L, ARAP2, SH3D19, ENOX1, ABCA2, PHLPP1, IL1RAPL1, ANKIB1, NKX6-2, PIP4K2A, AGTPBP1, ZEB2, HHIP, RNF220, SLC12A2, NEO1, MAGI2, RDX, ABCA8, CNTNAP4, GPR37, DNAJC6, DOCK10, TJP1, DIP2C, FRMD4B, MYRF, MAP4K5, HIPK2, CNTN2, DLG1, MAG, NCAM2, MAL, GNAI1, PDE1C, ATP8A1, UGT8, CNP, SLC24A2, FA2H, PLD1, PDE4B, SIK3, SLCO1A2, SPOCK1, SH3GL3, DNM3, CREB5, PPP2R2B, TMEFF2, APLP1, PLP1, MAP4K4, PLCL1, PTGDS, RNASE1, AOPEP, FBXL7, PALM2AKAP2, DPYD, RYBP

Column: EMS81327-supplement-Supplementary_Table_3.xlsx-Oligo5-gene
Caption: smooth muscle cells (VSM), pericytes, endothelial cells, and immune cells (Fig.1a, Extended Fig.1g and **Supplementary Table3**)
Genes (206): B3GAT1, RASGRF1, FBXO32, PKP4, FAM124A, SIRT2, HSPA2, LGALS1, TBC1D12, CTNNA3, DOHH, DHCR24, GPIHBP1, ANLN, ETFB, PEA15, STXBP3, TMC6, PPP1R14A, ARHGAP21, MYLK, DPYSL5, PDK4, TMEM165, SEMA4D, ARL8A, CNTNAP4, HAPLN2, CDH20, ENPP4, ZDHHC14, SLAIN1, CDK18, SELENOP, MAP7, SCD, TMEM125, OTUD7A, MIF, SLC5A11, S100A1, MAN2A1, INF2, PLP1, SYNJ2, C1orf198, GLTP, SLC44A1, KCTD8, NACAD, PAQR6, LDB3, ZCCHC24, NICOL1, RAPGEF5, MAPK8IP1, CORO2B, MPC1, TBCB, ROGDI, RASGRP3, SNORC, WIPF1, NKAIN2, UGT8, CARNS1, TUBB4A, LGR5, SLC25A29, C1orf122, PAQR4, SLC31A2, ABHD17A, TUBB2B, SLC39A11, LRRC63, MOG, LANCL1, GPR37, PLAAT3, HEPACAM, TTYH1, MVB12B, LDLRAD3, CDC42EP1, MAPRE2, TIMP2, PAQR8, PLEKHB1, DPYD, FMNL2, BACE1, FAM107B, ST18, ARHGAP22, TMEM151A, MOB3B, MARCKSL1, GATM, PCSK6, CAPN3, FGFR2, CNP, MAP7D1, PMP22, TUBA1A, CERCAM, ABCA2, DDR1, LIPE, CRYAB, SASH1, LIPA, HCN2, S100B, PRDX1, STMN4, ATP10B, TMEM144, RNF220, COL4A5, SYPL1, NRBP2, NT5DC1, LGALS3BP, FEZ1, NDRG1, TMEM178A, ANKRD18A, PSEN1, FAM13C, BOK, TNFRSF21, HHATL, CHN2, PTGDS, CNTN2, DOCK10, SORT1, MEIS1, ADIPOR2, APOD, APLP1, ZDHHC20, SEMA3B, GJB1, PCBP4, VWA1, ENPP6, MOBP, RASSF2, FAR1, LRP2, TF, KLK6, SCRG1, CYP7B1, ABCA6, TMEM59, MYRF, TTLL5, KCNJ10, GLUL, PLEKHH1, RNF13, QKI, EDIL3, MAP6D1, NKX6-2, MAG, COL18A1, ELOVL1, SCCPDH, GNG7, PACS2, ERMN, PADI2, ITGA2, AGPAT4, STAT2, SPP1, PPDPF, TPPP3, CLDND1, ST6GALNAC3, PLCL1, GSN, USP31, SHROOM4, CDKN1C, C10orf90, NENF, NCKAP5, CHADL, SEMA6A, FAM171A1, GNAI1, SLC25A13, RASGRF2, FIS1, GPM6B, PRR5L, ENPP2, DNAJB2, DLC1, FA2H

Column: EMS81327-supplement-Supplementary_Table_3.xlsx-Oligo6-gene
Caption: smooth muscle cells (VSM), pericytes, endothelial cells, and immune cells (Fig.1a, Extended Fig.1g and **Supplementary Table3**)
Genes (167): FGFR2, ASPA, SH3TC2, TTLL7, UNC5C, COL4A5, FRMD4B, TMEM258, PDE1C, PIP4K2A, TUBA1A, PHACTR3, SGK1, PDE4B, QKI, TP53TG5, CA2, SPOCK1, BIN1, ABCA8, FIS1, ST18, SEMA3B, PRUNE2, MAL, SLC12A2, DBI, CFL2, SELENOP, FRYL, DIP2B, FAM107B, HEPN1, EMC10, PLPP2, CLDN11, NENF, DPYD, USP54, CTNNA3, SIK3, SLCO1A2, SEMA6A, EDIL3, AMER2, ERMN, PHLPP1, KCNH8, SEPTIN7, APOD, ZNF536, MOBP, IL1RAPL1, RGCC, PLP1, RDX, HHIP, SCD, PTGDS, FRMD5, PLAAT3, SLC44A1, SEPTIN4, NDUFS7, TPPP3, RBPJ, HSPA2, KLK6, HTRA1, ANK3, SLC24A2, PLEKHH1, RNF220, LARP6, RHOU, ENPP2, CNP, CSRP1, PPP2R2B, ANO4, TMEM144, RNASE1, DOCK10, NCKAP5, CAPN3, TF, RFTN2, JAM3, PALM2AKAP2, KLHL32, TMEM165, SPOCK3, SLAIN1, MYRF, PTK2, TCF12, STMN4, FUT8, SHTN1, APLP1, LAMP2, ATG4C, CBR1, QDPR, ENOSF1, FA2H, SH3GL3, ITGA2, CLMN, GRM3, PCDH9, FTH1, CDH19, OSBPL1A, PLD1, KIAA0930, TTYH2, ATP10B, OLIG1, ARAP2, GPR37, PDE8A, ZNF565, ERBIN, PXK, RETREG1, POLR2I, KIRREL3, C10orf90, PLEKHB1, EFHD1, PRDX1, MARCHF1, MAP7, CREB5, CNTN2, NINJ2, MAG, MARCKSL1, C12orf76, TMEM125, OPALIN, GLDN, TALDO1, CD9, LPGAT1, PMP22, DOCK5, BCAS1, VRK2, LRP2, KCNMB4, UBB, ATOX1, FOLH1, FEZ1, PIEZO2, PLCL1, MOG, PTN, ELMO1, PPP1R14A, CNDP1, GOLGA7, SPP1, LPAR1, CRYAB

Column: EMS81327-supplement-Supplementary_Table_3.xlsx-ImOlGs-gene
Caption: smooth muscle cells (VSM), pericytes, endothelial cells, and immune cells (Fig.1a, Extended Fig.1g and **Supplementary Table3**)
Genes (96): ABR, PELI1, RASSF8, PTPRC, FOXN3, INPP5D, SRGAP1, PREX1, SPP1, ARHGAP15, DOCK4, BHLHE41, GNB4, CYRIB, MAML3, MEF2C, APOE, MSR1, MGAT4A, IFI16, LHFPL2, CHST11, HS3ST4, SFMBT2, TBXAS1, SRGAP2, FYB1, PLXDC2, ETV6, C1QB, ST6GAL1, BNC2, FMNL3, GLDN, RTTN, LRMDA, SORL1, MAML2, FRMD4A, P2RY12, GRID2, FGD4, NAV3, ATP8B4, CYFIP1, RBM47, SYNDIG1, DIAPH2, RUNX1, DISC1, TGFBR1, ELMO1, ABCC4, ANKRD44, DOCK8, C3, KCNQ3, NPL, SLC4A7, ADAM28, ZFP36L1, APOC1, FAM149A, BACH1, NHSL1, ITPR2, SLCO2B1, PADI2, AOAH, ARHGAP24, RNF213, SSH2, APBB1IP, LDLRAD4, CSF2RA, PAG1, IFNGR1, MEF2A, SAMSN1, ATG7, CD74, AKAP13, OLR1, SLC1A3, LY86, PTPRJ, DOCK2, FKBP5, BMP2K, TBC1D22A, GALNT2, FCHSD2, RGS1, SH3RF3, SLC9A9, CSF1R

Column: EMS81327-supplement-Supplementary_Table_3.xlsx-Astrocytes1-gene
Caption: smooth muscle cells (VSM), pericytes, endothelial cells, and immune cells (Fig.1a, Extended Fig.1g and **Supplementary Table3**)
Genes (248): FUT9, RNF19A, PLXNB1, GPRC5B, KANK1, CTNNA2, DGKG, ABLIM1, ZBTB20, OPHN1, ENO1, IGFBP7, SPON1, SLC7A11, LRP1, UTRN, ZNRF3, GLUD1, MGAT4C, FOXO1, ADCY2, SIRPA, CD99, PLPP3, HEPACAM, SOX2, ATP13A4, TEAD1, ASTN2, DKK3, F3, LIFR, RANBP3L, PALLD, ITPKB, APOE, TRPM3, SFXN5, CAMK2G, ATP1A2, EPHX1, ASPH, EFEMP1, CST3, FYN, CD81, SHROOM3, STON2, SERPINE2, HIF3A, BCKDHB, MAML2, NFIA, FOS, APC, GLUL, ADGRL3, GRAMD2B, COL5A3, GLIS3, ABR, MAOB, TUBB2B, GPC5, WWOX, PARD3, SLC25A18, ERBB4, ST7, NCAN, DDIT4, PDLIM5, CDH2, NPL, DNAH7, ZHX2, LPIN1, LSAMP, KCNN3, SORBS1, RORA, ZHX3, PRDX6, TIMP3, CHL1, AEBP1, ID2, NRXN1, NEBL, FGFR3, GPM6A, LRP1B, TNC, RORB, DCLK1, ACADVL, PDE7B, CNTN1, RPS6KA2, CNN3, MEIS2, SLC1A2, ITPR2, FMN2, CARMIL1, ITGB4, MSI2, NRCAM, SAMD4A, LPP, GJA1, TOX, PNISR, EDNRB, NKAIN3, SLC4A4, ATP2B4, RHOBTB3, AHCYL2, DCLK2, ARHGEF4, OGFRL1, TNIK, ANGPTL4, ITM2C, HSPB1, ZFHX4, PLEKHA5, NTRK2, CACNB2, MGST1, CKB, PARD3B, SOX6, CLU, PREX2, RYR3, LRIG1, GPR37L1, ADGRG1, TRPS1, CD44, NFIB, MYO10, GAN, SLC14A1, NHSL1, PTPRZ1, OSBPL11, CPE, VCAN, SLC1A3, ADGRV1, SOX5, S100A1, ATP1B2, PON2, ID4, CDH20, MAPK4, REV3L, AGT, FLRT2, CADM1, ACSS1, TRAK1, CSGALNACT1, BICD1, ARHGAP5, NTRK3, SOX9, SDC4, NT5C2, EZR, RGMA, GABRB1, BMP2K, MED12L, MAPK10, TCF7L2, ARHGAP26, FAT3, ENTREP1, DOCK7, DDR1, PPFIA1, MAP3K5, ZFP36L1, BMPR1B, FAM171B, BAALC, TTYH1, PRKCA, PFKFB3, AQP1, AHCYL1, ETNPPL, CHPT1, PRKD1, NTM, CRB1, ADD3, TMEM132A, ABCA1, SCRG1, DAAM1, FADS2, FIGN, LHFPL6, DDAH1, HPSE2, PLEC, AQP4, TPCN1, CTNND2, RFX3, PAMR1, TPD52L1, ZMAT1, RFX4, DTNA, MKLN1, VIM, NRG3, ABI1, BCL6, DBI, AFF1, MACF1, DPP10, SPARCL1, NAV2, PRKG1, SASH1, PITPNC1, CACHD1, RAMP1, MAST4, FBXL7, MLC1, FXYD1, BCL2, ASPNAT, NPAS3, APC2, NDRG2, ITGB8, LMO3

Column: EMS81327-supplement-Supplementary_Table_3.xlsx-Astrocytes2-gene
Caption: smooth muscle cells (VSM), pericytes, endothelial cells, and immune cells (Fig.1a, Extended Fig.1g and **Supplementary Table3**)
Genes (85): CLU, PSAP, PFKFB3, CAMK2D, AQP4, FOS, CTNND2, AGT, DPP10, JUN, SLC1A2, APOE, DTNA, DNAJB1, CD44, GJA1, SLC7A11, TRIO, LSAMP, MACF1, HSPA1A, PTGES3, PLEC, CST3, SERPINE2, AEBP1, CPE, SERPINH1, HSPA6, APC, ID3, CKB, NRG3, BAALC, PRKG1, LIFR, RASGEF1B, FMN2, ABLIM1, OGFRL1, SLC1A3, ITPKB, BAG3, PARD3, GPM6A, ZFP36L1, HSPB1, NEBL, SORBS1, PRKCA, TUBB2B, AHCYL1, PLOD2, CD81, MAML2, ZFP36L2, HSPA1B, FTL, SAMD4A, ARID5B, NAV2, NDRG2, SLC3A2, SPARC, DAAM1, GLIS3, ITM2C, BMPR1B, VIM, ADCY2, SPARCL1, RFX4, HSPH1, CEBPB, HSP90AA1, ITPR2, CNN3, PITPNC1, ATP1B2, MLC1, GLUL, MSI2, NUPR1, SLC26A3, AQP1

Column: EMS81327-supplement-Supplementary_Table_3.xlsx-Neuron1-gene
Caption: smooth muscle cells (VSM), pericytes, endothelial cells, and immune cells (Fig.1a, Extended Fig.1g and **Supplementary Table3**)
Genes (471): SHC3, MEF2C, PRKCB, GRIN2A, HOMER1, NECAB1, ADCY2, SATB2, ENC1, CACNA2D3, CDH13, NALF1, SYNPR, FZD3, SORCS1, MCTP1, NRGN, ANKRD30BL, LRRC7, LRP1B, CDH9, PLXNA4, PLCB1, TMEM178B, CACNA1D, WDR17, PLEKHA5, DIAPH2, TMEM132D, MAP2K5, AFF3, SORCS3, NTRK3, NLGN4Y, MAPK10, PTPRN2, GABRA2, TRPM3, TENM2, GABRA1, AEBP2, TSPAN7, UNC79, MAP2, ATRNL1, ZBTB18, PDZRN4, SYT1, PCLO, RGS7, CELF4, OXR1, TMEM59L, NETO1, SRRM3, NEGR1, SPTBN4, ANO3, ERC2, DGKZ, NGEF, STXBP5, SLC4A10, STXBP5L, CTNNA2, MICAL2, EXOC6, CDH2, SLC35F1, SNTG1, DGKB, FXYD7, PLPPR4, PACRG, MYT1L, GRIA3, FRY, FRAS1, KCNB1, TARBP1, KIFC2, FGF12, RTN1, ARHGAP26, LIN7A, TSHZ2, ZNF804B, SLC35F3, CTNND2, ARHGAP32, FBXL17, GRIN2B, ASTN1, PRKAR2B, XKR4, CELF5, SLF1, CIT, LRFN2, UNC80, FOCAD, SCN3A, CERS6, FMN1, LRFN5, CNTN1, PDE1A, OPCML, KIAA1549L, ICA1, ICA1L, DOK6, SMYD3, FRMPD4, GRM7, CHL1, KCNH7, ATP8A2, LDB2, PRKCE, PTPRD, GAP43, GPR158, BRINP1, MLIP, RGS6, GUCY1A2, TOP6BL, PDZD2, NCALD, ESRRG, SEPTIN3, PDE4D, TSPYL1, RASAL2, OLFM3, DSCAM, CDH12, FAM135B, PHYHIP, NRG3, CLSTN2, GPC6, CNTN3, RUNX1T1, WASF1, ANKS1B, DPP6, PAK3, OSBPL6, SCN2A, FUT9, SORBS2, CACNA1B, EPHA5, DCC, NELL2, CELF2, GOLGA8B, EPHA6, SH3GL2, CADM2, LONRF2, DNM1, CACNA1C, BRINP3, ADAM22, SLC2A13, KCNC2, ATP2B2, ST7, GABRG3, SHANK2, CBLN2, DCLK1, EFNA5, PPP3CA, TMEM130, SCN1A, NELL1, CAMKV, GABRB3, SYNPO2, PPM1L, PTK2B, RBFOX3, CCDC85A, PRKAR1B, XKR6, CDK14, RIMS2, STXBP1, NMNAT2, KCNJ6, ZNF804A, SYBU, SLC25A12, SV2A, GRIK2, NRXN1, TMEM132B, FOXP2, CAP2, TENM3, TANC2, PHACTR1, PCSK2, RGS4, MAST4, NCEH1, KALRN, NRCAM, SNAP25, JPH4, CAMK2B, LRRTM4, CEP126, CPNE4, CDH8, SYT14, SOX5, CACNA1A, FSTL4, KCNIP4, GLRB, RYR2, PARP8, RAP1GAP2, GPM6A, GRM1, PDP1, SRRM4, CDH10, PTPRR, CCK, KCNQ3, KCNH1, NDRG4, ELAVL4, EHBP1, SETBP1, GFOD1, LARGE1, STRBP, CA10, SYNE1, KCTD1, DOCK3, AHI1, PCDH7, CACNB2, SYN2, ANO5, MMP16, PRICKLE1, ITPR1, TESPA1, CAMK4, IDS, HECW1, TAFA2, CCSER1, RAP1GAP, CNTN5, DAB1, ARPP21, DAPK1, ROBO2, RUNDC3B, SLC17A7, R3HDM1, AGBL4, CPLX2, SCN8A, NRXN3, KCNJ3, UNC5D, SYN1, KHDRBS2, NLGN1, CRACDL, TAFA1, MCF2L2, CDH18, LNX1, NPTXR, ENTREP2, CEP112, NOL4, HS6ST3, RNF150, TMEM232, GABRA4, RIT2, CADPS2, RBFOX1, SSX2IP, SLIT3, CSRNP3, PI4KA, NEUROD2, VPS13A, MGAT4C, BRINP2, NDST3, CSMD1, FAT3, MDGA2, GPR22, TTC3, CABP1, MYH10, MSRA, STAT4, STX1A, KCNH3, TRHDE, RALYL, LSAMP, SNAP91, BCL11A, KIAA0319, CHSY3, DLGAP2, MLLT3, HCN1, NAV3, CNTN4, DLGAP1, KCND2, CNTNAP2, PDE2A, CHD5, KHDRBS3, SLC44A5, ST6GALNAC5, ATP2B1, GALNTL6, KCNQ2, RIMS1, CAMK1D, LRRC4C, ADCY1, MAGI3, SYT7, MACROD2, KIAA1217, THY1, TRIM9, GRM5, OLFM1, EPHA4, SLIT2, ADGRB3, MED12L, FRRS1L, POU6F2, FGF14, ARHGAP44, RAPGEF4, ADGRL2, NPTX1, DYNC1I1, KIAA0825, CSMD3, SLC8A1, LINGO2, GABRG2, DPP10, GALNT17, EPHB6, FBXW7, KSR2, NBEA, NIPAL2, GABBR2, GRIA2, SEMA6D, SYT16, PPFIA2, BMPER, PDZRN3, ZMAT4, GRIA1, CNTNAP5, TTC39C, CACNA1E, NIN, RAB6B, GABRB1, CAMK2A, PKNOX2, TENM4, PRKAG2, MRTFB, NTRK2, ADAM23, KCNT2, EPB41L4B, ZFPM2, STMN3, GRIA4, CNKSR2, BASP1, SLIT1, CLVS2, SEZ6L, MYCBP2, HERC1, NRG1, NPTN, RPS6KC1, CA11, LMO7, SGCZ, HS3ST4, ZNF385B, PCNX2, FMN2, AMPH, KCNB2, BSN, SIPA1L1, SCAI, SYN3, TOX, INPP4B, KCNMA1, ADGRL3, LMO4, DGKI, ROCK2, SHISA9, EML6, CHN1, FLRT2, VSNL1, PAK1, SATB1, CACNB4, TMEM108, PPM1E, KCNQ5, KCTD16, DMD, CREG2, CACNG3, KCND3, GLS, RORB, SLITRK5, THRB, NEDD4L, CHRM3, PREPL, MAST1, CADPS, SV2B, FRMD4A, CARMIL1, GRIN1, PAK5, PTPRO, PDE10A, CACNG8, UNC13A, GABRB2, PTPRT, CDK5R1, LMO3, USP9Y

Column: EMS81327-supplement-Supplementary_Table_3.xlsx-Neuron2-gene
Caption: smooth muscle cells (VSM), pericytes, endothelial cells, and immune cells (Fig.1a, Extended Fig.1g and **Supplementary Table3**)
Genes (577): ADGRB3, DPP10, LRRC7, NAP1L2, MAPRE3, KCNQ3, CNTN1, MEIS3, RTN3, EFNA5, KIFC2, CAMK2B, CSRNP3, CIT, CLVS2, ARPP19, YWHAH, CDH9, ADGRL3, SPTBN4, HS6ST3, POU6F2, MAPK1, SHANK2, CADM2, SLC12A5, WASF1, PDZRN4, ERC2, DCLK1, PKM, CDH2, SERPINI1, SYNE1, SLC8A2, KIAA0319, SHC3, KCNT2, ADGRB2, CHGA, FMN2, TMEM232, MSRA, GPR158, KHDRBS3, ZBTB18, CHRM3, PDE10A, CABP1, CACNB2, NUAK1, ADAM11, MYCBP2, SHISA9, OXR1, GUCY1A2, YWHAG, GLRB, TSPYL1, SGCZ, FUT9, MAPK10, RUNDC3B, CTNNA2, GABARAPL1, CNTN3, EPHA7, CSMD3, KCTD1, CNTN5, B3GALT2, GABRA1, STMN2, TCEAL2, TUSC3, R3HDM1, MAP7D2, CLSTN2, RASD1, RAB27B, PDE4D, RORB, NRCAM, SYT16, MYH10, UNC79, KCNJ6, NLRP1, FRMD4A, PRICKLE1, SCN3A, EML6, CDH10, NRG1, GRIK2, RYR2, RASAL2, ATP2B1, NPTN, PREPL, PDP1, TMEM132D, BTBD8, PPP3CB, CDH12, PRNP, CCSER1, NDFIP1, KIF3C, NSF, CAMKK2, IGSF21, FSTL4, TESPA1, KCNH7, ADGRB1, OPCML, LONRF2, SIRPA, CACNA2D3, BASP1, MCTP1, KCNJ4, ZNF483, PRKCG, USP11, MAPK8IP2, SPARCL1, PDE2A, KCNK1, DCC, KCTD16, HK1, DYNC1I1, SLC2A13, FOXP2, GRIN2A, DIRAS1, GRM7, NAPB, NRXN3, PTPRN, ERICH3, CAMK2G, PCLO, NEGR1, KCNH5, RBFOX3, KCNH3, RIT2, CLSTN1, CPNE5, SV2B, GPM6A, SORBS2, MEF2C, CTXN1, ATRNL1, CHD5, RIMS1, TUBB2A, ARHGDIG, SEPTIN3, LRRTM4, ARHGEF25, HPCAL4, ADGRL2, GLS, SORCS3, GDI1, MLLT11, PGM2L1, VSNL1, CAMK1D, SNX10, LY6H, CDH18, FGF14, PDZD4, INA, SPRYD3, RNF208, EFHD2, SEMA3A, SYN1, GRM1, BRINP1, CACNG3, EPHA5, NCEH1, SYNPO2, DSCAM, NUDT3, HLF, TUBA1B, LARGE1, TMEM108, FBXL17, PHYHIP, CACNG8, GRIN1, CALY, PKD1, TOX, CELF5, SNTG1, FAT3, STXBP5, SLC35F3, CLSTN3, PPP2R1A, SEZ6L, CELF2, STX1B, GRIA2, NOL4, SLC8A1, GAS7, CBLN2, CNTN4, ENC1, NGEF, TENM2, PTPRO, GRIN2B, PPFIA2, NRG3, FRAS1, AGBL4, RGS4, HCN1, OLFM3, CDK5R2, DMD, TUBA4A, SLC9A6, ST6GALNAC5, TSPYL4, RTN1, KLC2, SNCA, PCNX2, ATCAY, SYBU, GABRA5, PTPRN2, UNC13A, NELL1, RIMS3, UNC5D, BEX1, SLC6A17, RAP1GAP, RAB6B, NRGN, SORCS1, PPP2R2C, STX1A, GHITM, PRKAR1B, CACNA1E, CCK, TSHZ2, GAP43, EPHB6, LRRN3, GNG3, DLG4, GABRA4, CAMK4, CADPS2, FLRT2, ADCY1, PIK3R1, PTPRD, CREG2, SNPH, DLGAP1, TSPYL2, MGAT4C, CHN1, HOMER1, ATP8A2, CAP2, SYP, MAL2, SCN1A, UCHL1, SYNJ1, NELL2, NBEA, SLIT3, ADAM23, SV2A, WDR17, RAB3C, ZMAT3, MMP16, MDGA2, SH3GL2, RIMS2, PCSK1, PTPRT, MAP1B, DGKB, BEX2, SPTAN1, PSD, DGKZ, RXFP1, MYT1L, SLITRK4, DGKI, RAB3A, SYNGR1, CNTNAP2, TOLLIP, SLC44A5, GABRB3, WDR82, ANKS1B, KCNQ5, AFF3, CPLX2, CPNE4, TSPAN7, GRIA3, CDK5R1, KCNAB2, KHDRBS2, KCNH1, SRRM4, GALNT9, B4GAT1, SYT5, KIAA0513, PPM1L, EPHA4, GABRG3, ATP1A3, CADM3, HS3ST2, CACNA1A, LMBRD2, SYT7, TAGLN3, STXBP1, SLC17A7, MRTFB, IDS, FBXW7, BCL11A, KCNA2, GUCY1B1, CAMKK1, CYFIP2, TENM3, NEUROD2, HS3ST4, NECAB1, LDB2, CHSY3, ENTREP2, NRXN2, RALYL, SATB2, SNAP91, BMPER, LMO4, DOK6, KCNB1, PPM1E, LMO3, GALNT17, CEND1, GABBR2, CRACDL, REEP1, TAFA2, STRBP, KALRN, RUNX1T1, KIFAP3, CLIP3, TMEM178B, SCAMP5, NTRK2, TMEM130, CADPS, EIF4A2, B4GALT6, TSPAN13, NETO1, USP22, PTPN5, GRM5, ZFPM2, CERS6, RNF11, MAP2, ARHGAP26, GABRB2, KCNB2, CHL1, RGS6, FZD3, CACNA1C, FXYD7, SYNGR3, BRINP3, CACNB4, NCALD, SLC35F1, NEFM, AMPH, EFR3A, ELAVL4, ATP6V1A, VPS13A, ELMOD1, SEZ6L2, YWHAB, PIANP, TMEM59L, ROBO2, TAFA1, KIAA1549L, SYT1, ADGRL1, GABRB1, C1orf115, TMEM132B, RBFOX1, DIRAS2, PLCB1, PCSK2, LRP1B, SYN3, SCN2B, FOCAD, DKK3, ARPP21, CAMK2A, SYT13, UNC80, PRKCB, CAMKV, PRRT1, PCSK1N, SLC4A10, NEFL, DNM1, G3BP2, GFOD1, KCNJ3, NAV3, SYNPR, RGS7, NIPAL2, PRKAR2B, FRMPD4, PAK5, MLIP, OSBPL6, CALM3, OLFM1, KCNMA1, DOC2A, NPTXR, XKR4, NRN1, GABRG2, DLGAP2, ZNF804B, SCN2A, NALF1, SLC25A22, SNAP25, KCND3, ANKRD30BL, PTPRR, STMN3, KSR2, CELF4, PACSIN1, RAP1GAP2, FGF12, ZNF385B, NDFIP2, RAPGEF4, NAP1L3, RPH3A, KIF5A, ENO2, SLIT1, STXBP5L, PLEKHA5, SLITRK5, RHBDD2, THY1, CSMD1, FRRS1L, KCNIP4, XKR6, KCNQ2, ELAVL2, CALM1, CACNA1B, SNCB, KCNC2, DYNLL2, CYRIA, HECW1, FAIM2, INPP5F, RASGRP1, ZMAT4, CPLX1, SSX2IP, HTR2A, ATP2B2, PJA2, SCN3B, KIAA1217, TOMM20, SATB1, GNAS, DDAH1, NEDD4L, SYN2, SEPTIN11, LRFN5, CDIP1, PTK2B, PCDH7, PAK3, MAP2K1, ARHGAP44, NPTX1, PHACTR1, NRXN1, ASPNAT, ANO3, PLK2, SYT4, CDK14, SCN8A, LINGO2, NDRG4, PCDH11X, JPH4, ITPR1, LIN7A, MAST3, GRIA1, SULT4A1, UBE2QL1, PLPPR4, CA11, PKIA, ABR, EEF1A2, BSN, PPP3CA, ATP6V0A1, MAST1, ARHGAP32, PAK1, MICAL2, CNKSR2, THRB, PRKCE, FBXL16, SVOP, PIP4K2B, NMNAT2, CNTNAP5
